Source: Rummagene, which extracts columns of genes from supplementary tables. Genes are given as human symbols even where the study used another organism, and not in the table's order.

Genes (5): ACTB HBB MT-CO1 MT-ND1 NFE2L2
Column: antioxidants-11-01522.nxml--Gene_Name
Caption: gene cytochrome c oxidase I COX1 and the β-globin HBB gene (see primers in **Table 1**)  Primer sequences and conditionsMT-CO1HBBMT-ND1MT-CYTNFE2L2ACTBRn18S

Paper: PMC9405215
